Gene lists read by software from the paper's tables and supplementary files (Rummagene). Names were converted to human gene symbols, whatever the organism studied; row order is not kept.

Genes (7): BCL2L1 CAV1 DDIT4 KDELR3 NCCRP1 USP13 YWHAZ
Column: JCMM-28-e18092.nxml-TABLE_5-Gene

Paper: PMC10902308
